Source: Rummagene, which extracts columns of genes from supplementary tables. Genes are given as human symbols even where the study used another organism, and not in the table's order.

Genes (2407): SPTBN4, OTUD1, ZNF525, SIVA1, ZZZ3, IL17RD, ANKRD6, GNA14, PSEN1, SUN2, MYO3A, KIFC2, TTLL5, TMEM184A, FNTB, SYK, KLHL30, PC, ESRP2, CHI3L1, TPD52L1, GIT2, DAZAP1, KRT80, POU4F2, BAIAP2, TMCC2, MOCS1, PTH1R, ESR1, NSUN7, GPR162, CLPSL1, RINL, TCF12, MAPK3, EMILIN3, UPK3B, RDH13, STAP2, ZNF395, GRIK1, TP53I3, GRM4, UNC5A, INPP5A, MAP4K4, CXCR1, TBCD, ANXA9, HTR1A, TMEM125, EVPL, SERINC2, TDRD12, ITPRID1, JAML, CYP11A1, NADSYN1, DOK7, TRIL, DIP2C, CAMTA1, PDE6B, ZNF827, HLA-B, EPO, SLC11A2, LYPD6, TNS1, NGFR, FAM110A, LTBP1, TMEM74B, USP18, SLC43A3, SLC4A7, TMEM216, AKTIP, TRABD, MRC2, NELL1, GSG1, CD302, COCH, POM121, CD164L2, HEBP2, ACAP3, AVPR1A, SACK1F, AP1G1, S100A14, TRAF7, LTC4S, RAB8B, SYT7, HSD3B7, DAGLA, DAPK1, CNNM4, HMGCLL1, NRGN, CEP85L, ATP9A, TMEM132D, CD19, ACLY, DLL4, FBXW8, ABI3, STARD10, PRKCQ, PTPRE, ASCC2, WNT10A, SEMA3B, PRRG4, FBLN7, PCYT2, TBX5, TRAPPC9, PHGDH, SOX13, BMP7, PLXNB1, ASAP2, SORT1, B3GNT3, IRF5, PWWP2B, SLC1A3, ST14, MYOF, C12orf42, MTIF3, SPAG8, CBFA2T2, RASA3, GOLGA7B, OLIG1, KCNS3, ST3GAL4, SKAP1, SH3RF1, PDE1C, SPINT3, XKR8, SYT17, SDK2, RFX6, SLC35B3, ENOX1, EXPH5, MROH6, UHRF2, GAS7, CYTH1, SLIT3, FRK, SLC22A2, OTOP1, ITPRIPL1, PLEKHH1, DOCK3, NSG1, MLPH, KLHL29, SFT2D2, ZNF606, NCCRP1, AFAP1L2, MRAS, MTOR, HCAR1, ABHD10, PRR5, YPEL5, RAB42, NOTCH4, MBNL2, PHACTR2, CA14, PROKR2, ICA1, KRT18, CDKN1A, AHSG, PAIP1, STRIP1, LPAR2, RHCG, GGA3, MEST, AMOTL2, HESX1, RPS6KA2, LYPD1, PDLIM1, KIF1C, FLT4, MUC5B, TRPC4, SMC5, NEFH, MAP3K8, ABR, PCDHGA1, GPATCH2L, JAKMIP1, ADCY6, TDRD1, SEPTIN8, LRRC1, DNAH14, GNE, ZNF879, BRINP3, TBKBP1, H4C13, SDCBP2, HLA-G, CEP170B, PAWR, CSF3, MST1R, GNB5, SMAD6, MXRA7, CACNA2D4, TAF3, RIC3, SLFN5, ZNF423, FAM50B, SORBS2, PIM3, ZFP62, KAT8, BRINP2, TFEB, ASCL1, ALAS1, PHLDB3, EPB41L5, GBP4, IGSF9, CNKSR1, C2CD4A, CHPF, MANF, VTI1B, KRT85, PRKCH, PRKCE, APC2, MAD1L1, IL40, NOB1, GRAMD2A, SVOPL, LGALS8, TIPE3, PGAP2, CRIP2, FHL2, KIFC1, KIF2A, LMF1, DNASE1L3, IRF7, PLEKHB1, SEMA5A, NTRK2, ABAT, CD74, EPB41, PTPRU, ANKRD10, ADGRD1, TRIM2, ANO9, ST3GAL1, DOCK2, CD8A, PKP3, RBBP8NL, MYH3, CCN6, RAP1GAP2, ARHGAP24, AGAP2, SBSPON, TRIO, PRSS22, LRATD2, TSPYL5, LLGL2, IQSEC1, COL4A2, KCNIP4, VAMP8, ITSN2, ARHGEF12, CD68, CNOT11, MYH15, NPHS2, C11orf87, HBP1, IL22RA1, CTDSPL, SUSD6, SLC35A5, FDPS, APBA1, PLA2G4D, DTX4, TACSTD2, ESRP1, SARM1, SETBP1, ERG, RREB1, SRGAP3, TRAF3, TMEM45B, FGFBP1, RPRM, CNTNAP5, TUSC1, CST6, SYT10, SLC6A13, SDR42E1, MGP, HCN2, CFAP300, CABLES1, GNA12, H2AX, RFX7, TBXA2R, DENND1C, SLC7A7, DNM1, LRRN2, SMOC2, ATF7IP2, KCNT2, CYTH3, RNLS, ZC3H12D, RETREG1, PCOLCE2, ABCB8, KSR1, TK2, UPK1B, LAMB1, NEDD4L, IL12A, EDIL3, RND3, DEGS2, RYK, EML2, SNRNP48, BOK, CCDC62, JUP, CYP4B1, FAM24B, CRTC1, MARCHF9, MED9, CFAP46, ZCCHC14, PANX1, RHEB, URGCP, ARPC2, CHURC1, CELF4, PCDHB1, CHD5, ZYX, S100A5, PGR, NOTO, CALM2, IL20RB, OBSCN, HAS3, SERTM1, GALNT18, PDE4C, OTX2, PPP1R17, BTC, ADGRF4, ITGB7, KCNK5, CDC42BPB, IGF2BP1, ASAH1, NSD2, BCAR1, KIRREL3, SPRR1A, PADI2, TSC22D4, AGFG1, MAST1, NOM1, DDR1, DLX1, LSR, CBLN4, KRTCAP3, COX17, GPATCH3, CDC42SE2, HDAC5, CTNNA1, FAM135B, GRHL3, ERP27, GABRB1, GLB1L2, CPNE5, DOC2A, P2RY2, VSTM5, FAM131B, CASZ1, PITPNM2, SHISA9, PLA2G2E, EFR3B, SLC8A2, MBD3L1, BCHE, XAB2, TOX3, CHRM2, ANKRD22, CACNA1C, ADAM33, NFATC2, LAMA5, TRIM44, DGKZ, TIE1, PIK3R5, ARHGAP25, HLA-F, PXDC1, PDE4D, CD83, CACYBP, GLMP, PCP4L1, TMEM61, HS3ST3B1, DYNC1H1, TMPRSS4, AMPD3, ZIC4, CTBP2, ZNF783, HDAC4, MUC21, RIPK3, CYP4F2, HK1, WIPF1, LYRM1, ABCG1, AHDC1, IL3, LUZP1, IFNLR1, SLIT2, CHMP4C, LDLRAD4, EDN3, LNX1, THRB, SLC6A2, BICDL2, ITGB4, PTPN6, FTH1, SYDE1, BARX2, ITPK1, TUFT1, RCBTB1, ST7, TTC21A, KRT72, PARVG, ERBB3, TGFB2, FTO, ENTPD8, ZNF324, BIK, KSR2, RGL3, ZAR1, PIGV, CLDN4, GALNT10, ESPN, NCOA2, KIF26B, MCF2L, EPHX1, FXYD3, TLR2, COLEC10, CACNA1E, CAMK2G, TDRD10, PRR15L, LAD1, TCAP, KCNMB3, CNMD, CPA4, SERPINA3, ATP2B4, ELMO1, LMX1A, DRC11, TTC39A, ATXN1, TJP2, PRDM1, NKAIN3, CYSTM1, STN1, RMND5B, CLSTN2, ZNF433, PON3, ADAMTS17, FMN1, SLC29A1, PYCARD, ZSCAN30, KRT83, MDFI, GJB3, YWHAZ, NKPD1, GET4, CAPZA2, ADRM1, PITPNM3, MYO18A, DENND2C, CGN, CLDN7, RFLNB, ZNF608, VWA3B, CORO7, PATZ1, SSBP4, AHRR, ERGIC1, ERICH5, GYPC, SLFN12L, YPEL3, CHL1, ITIH2, SYTL1, ZIM2, SLC22A3, PIGR, SLC51A, SLC7A11, NEK3, SNED1, ITPKB, PTH2R, PTGER3, FRMD6, MCTP2, CNTN1, CDKL1, ATP11A, PCOLCE, SELENOO, LGALS7B, IRAG1, GCNT3, STARD7, PBX1, SLC35G1, EEIG2, EPHA1, IL4R, CAMK1D, DNAJC3, KLK7, ITPKC, SNX10, RNASEH2A, TMEM185B, HAGH, OAT, SPMIP5, WBP1L, ZNF215, EGFLAM, ITGB6, ABCB9, PTK2B, PLEKHH3, MADCAM1, SOX17, PARP14, PDLIM2, TGFBR2, DENND3, TMEM132E, BCL11B, PNPLA2, EGR4, PPP2R5C, ABO, GNAI3, PAK4, ZFR2, ZNF454, NEDD4, NPR3, CELSR3, PPM1H, HRK, TRAF2, CASP10, DIXDC1, JAM3, CHST8, DGCR8, ADCY1, TSPAN14, SYNPR, MAVS, SMARCD2, RAI1, CCNI2, SH2D3A, PHTF1, KLLN, TRPA1, SOX1, FAM131C, SH3PXD2A, RUFY3, ANKRD44, SHISA5, PLD5, ZFP42, FRAS1, ACOT2, GNMT, SPHKAP, ALDOA, KCNA4, MYO5C, CFAP73, CDC50B, ATP6V0A1, SEZ6L, GRB7, ARRDC1, ITPR1, PSORS1C1, MRGPRX2, HAPSTR1, FGFR2, IL38, SKI, RAB25, EFEMP1, VEPH1, KCNA6, SPRED2, LIPC, GRM1, CCDC85A, SLC9A2, CSMD1, CCDC185, GNG12, PPP2R5A, CCDC186, SNAPC5, FOSL1, PHLDA2, TBC1D9, TCF25, NADK, CIMIP2A, OBI1, RAD52, IQSEC3, WBP2NL, ABLIM2, VAV2, GRK5, FZD1, NEK11, SLC10A2, PROM1, KDM2A, RAB19, SERPINB1, NRP1, ROBO1, PER2, IL18, SLC52A1, TC2N, APOA5, IFT38, CAPS, TENM4, NOD1, ATF3, LGALS9, CD163L1, RASSF8, DIRAS2, SUSD4, DDAH2, PROM2, TERF1, GLRA3, CHST3, SPNS2, HSBP1L1, PLEKHA8, IRF1, PRKAG2, ST6GALNAC2, SYNE4, AARD, KIRREL2, PCNX2, SLC49A3, CLMP, VAV3, CIROZ, TARBP1, CIMIP2C, TNNT2, SBF1, KRTAP5-11, NHSL3, ADRA2C, WFDC2, GRID2, ATP1A1, N4BP2L1, MAL2, HS3ST6, HIC2, OSGIN2, ATCAY, GABRG3, MOB1A, CYB561, LRRC4B, C11orf52, HRC, ASTN1, OLFM1, HLA-DMA, ZP3, TGFBR3, FAM78A, PDS5A, PRSS16, PIP4K2C, SORCS2, ACHE, PRRX2, KDM4B, NFIA, ESRRG, SRCIN1, PDGFB, ZPBP, VIM, KRT12, MFHAS1, HIP1, SLC8A1, MLXIPL, DLG5, DENND1B, STIM2, IFFO2, FCHSD1, CD47, SOX12, C1GALT1, NHERF1, RCSD1, SH2D4A, PSTK, PAQR8, SPNS1, C1orf94, GCK, PCSK2, PPM1L, DMTN, THADA, SLC16A12, FZD5, PRPH, KLK9, EHD3, CFAP45, GALNTL6, TUBGCP3, ZNF679, PTPRN2, GRIK3, TOX, CELSR2, VANGL1, RXFP3, CALCB, IL11RA, TLDC2, ESM1, NEFM, TALDO1, TNFAIP2, DNALI1, KCP, FZD10, NTRK3, THAP3, LIX1L, WLS, ZNF93, ADSS1, SHC1, GAS2L3, CCDC40, KIAA0040, PGS1, RAB20, SPINT1, TNFRSF10C, PLXNB2, TGM1, SESN1, TMEM233, COL16A1, CMPK2, DIS3L, NXPH1, MSI2, LRRC8C, DGKA, CMIP, INPP4A, KRABD2, TIMP2, CYP4F11, CDC42EP1, GRTP1, NADK2, ORAI2, PIK3R1, CENPM, MAFA, CDK18, AIP, CDC42EP4, TEKT1, ZNF598, SLC6A12, VWDE, TEKTL1, B3GAT1, EPB41L4A, CYP26B1, CHTF18, SH2B3, PLEKHA6, CBLC, NUB1, CHRNA4, PRMT8, STXBP2, CDA, FANK1, MED16, MOCOS, MACF1, RAB17, HOOK1, PIP5KL1, QSOX1, CWC27, SUSD3, LRP1, PXDN, CHD7, DDR2, GHR, LTB, F2RL1, CHDH, MDGA1, EPN3, RASGRP4, SHROOM3, VGLL4, IFI27, LIG4, ZNHIT2, HS3ST1, TRPV3, MGARP, FBXO41, GIPR, ZC3HAV1, TM4SF18, BRPF3, MIDEAS, GREM2, SPRN, CCDC149, TOP6BL, LRAT, CLDN3, MITF, PTPRT, NPAS3, ARL5C, RHBG, ITGA6, DST, ACAA1, SGMS1, CHRM3, SATB2, PPP2R3A, BLOC1S3, DERL1, CYP24A1, MYO10, F13A1, LRRC3B, CRHR2, ERMP1, PEX26, CLDN15, TM7SF2, TLX2, HTR1E, MAB21L4, CD5L, SF3B6, LDAH, CFAP90, ATP2A3, ITGA1, PTPRF, FZD6, GRIN2D, VTI1A, MTMR2, P2RX5, CYLD, LIMA1, SNX29, FGD4, SP1, ZNF536, GJA3, DPP6, SLC13A3, PATE3, ARHGAP22, MARVELD2, PRKCA, KCNAB2, STRBP, PLEKHS1, CUX1, GPNMB, SLC35F3, GRAMD4, STX2, GALNT15, SNRPN, C8orf34, AFF1, VSIG10, MXD3, ARHGAP32, ERBB2, ZNF660, HTRA1, ALDH3B1, TMEM200C, ARVCF, TNFSF4, AGR2, ZNF768, SLC45A3, ALDH3A2, ZNF232, CFAP299, EYA1, TRPM3, SEMA6D, CDH3, CD40, SCARF1, NEURL1B, TBC1D22A, SYNE1, LGALS3, ISL2, SHANK2, TRIM47, ZNF578, IL33R, HEPN1, INHBC, DOK5, STK32C, EPPIN, MERTK, SRRM3, CSF1R, SCNN1A, RHBDD1, SYT16, TCERG1L, ABCA2, ABCC3, DNAAF3, OCA2, ANXA13, GSX2, TRIM42, TMEM88, EHF, NRF1, LOXL2, GLS2, BRD4, CCDC30, INPP5B, SFPQ, BMF, DOK4, MGAT5, LY6G6D, CACNA1I, ZIC2, ZNF704, ZEB2, TMEM229B, TBC1D1, NECTIN4, NUDT14, SLC12A6, KDF1, ZNF708, KRT7, TMEM41A, S100A9, BLCAP, MGAT4C, PICALM, DUSP23, TMEM62, PTAFR, FHDC1, CSGALNACT1, LRRC4C, LY75, GLIS1, ENTPD6, GPR150, PRKCZ, VARS1, TRANK1, PLEKHG5, IVNS1ABP, SRPK2, TRIM75, CYP2S1, TSTD1, SLC10A4, OR1E2, CROCC, SLC7A14, NEK7, FES, DYNC1I1, TNFRSF13C, DLL1, PERP, RLIG1, RABGAP1L, LMTK1, MARCHF10, EDNRB, ZFTA, AQP5, KCNK12, RGMA, OPRD1, ELOVL2, GRHL2, COL20A1, ADAM8, TMEM139, GPRC5A, PLEKHF2, IGF2BP3, MUC16, SLC29A2, RGL1, CPXM2, MTUS1, C19orf25, NOL12, ARTN, APOL1, SNX9, GPRC5B, NPC1L1, SIGLEC10, CSRNP3, GALM, SYNJ2, ALKAL1, DEUP1, SEMA4A, NIPSNAP1, FXYD5, LARS2, MALSU1, RIMBP2, SNX24, RAB24, SH3BP5, HIP1R, IL20RA, SIPA1L1, FAM174C, ZNF575, SERPINB12, LONRF2, IGSF3, TBXAS1, UNC13D, TRIM59, LHFPL2, CXCL12, FHIP1A, SCGB2A1, THSD7B, IHO1, PARP16, ZMYND8, MAFB, BOC, PLXDC1, RHOBTB2, PCDHB6, GABBR1, C18orf32, F7, TFAP2A, ERC2, CPEB1, NOD2, HHIPL1, EPS8L1, GALNT12, TMEM51, MAST4, FNBP1L, TMOD3, IRX1, ESYT3, RNF43, BDH1, ZNF763, UPK3A, SHISA7, CR1L, KRTAP4-1, HLA-DRB5, RBFOX3, PRKACA, USP6NL, GRIN2C, CPEB3, MAPKBP1, MAEA, RTP4, JAG2, TCAF1, CDH8, CFAP74, CLIP4, PPP1R18, RABEP2, NTN3, SEMA4B, STXBP6, HIVEP3, CLEC4A, GALNT8, GPR37, PAK1, VWF, VWA7, OR2C3, GORASP2, CCK, IL18RAP, LYPD6B, XXYLT1, MARK2, MYO1E, ESYT2, SVOP, C8orf48, CDCP2, KCNC4, MPZL3, VWA5B1, NIPAL4, CHD3, DSCAM, FAM90A1, TTC22, MYO15A, GUCA2A, SLC52A3, NPY5R, STMN3, LYPD3, LGTN, SERPINB5, CPNE3, LPIN3, UBE2E1, TFPI2, TINAGL1, SLC17A7, PEA15, GRM6, ETV7, FLNC, MCOLN3, UNC93B1, ANXA11, CAPN3, FAM3B, AP3B1, C1orf87, DZIP1, ALOXE3, LRP5, TTLL10, B3GNT7, ZNF793, INPP4B, MARCHF6, RTN2, LPAR3, IGFL1, TMC4, COL11A2, OAS1, INSL3, LCN2, LHFPL4, MACROH2A1, ASTL, SIGIRR, GDPD3, RGS3, IL4, CCN5, FMN2, ZSCAN31, AP1G2, HLA-DQB1, IDH3A, GSE1, THBS4, SLC24A4, POU2F3, DSN1, ADD1, MYO3B, ARHGEF17, STARD13, DYNLRB2, INF2, TMEM52, BANP, PLB1, RUNX1, TP73, TFAP2D, PRSS12, ANKFY1, LOXHD1, PIEZO2, GPR26, MEIG1, TNFSF15, ADGRB2, KLC1, POTEA, CKAP4, LDB3, KLHL31, CBX2, RDX, RAB22A, SPINT2, C1orf115, CCM2, TJAP1, PON2, TASP1, TEF, XYLT1, SLAMF9, SGIP1, CHST6, TPCN1, KCNJ5, KIRREL1, CRELD1, NMRK2, KLC3, MYH14, GUCA1A, FBN1, CDS1, NRXN1, PTK7, RIMS1, TSHZ2, PACRG, LAMA3, SEL1L2, ZNF334, ENTPD2, PRSS8, TNNI3K, GRM5, STK39, ASB4, PLEK2, DLGAP2, CCDC33, NUDT16, LRRC8D, ELF3, MAP2, DEMA1, KCNIP1, TTC9, CELSR1, MYG1, ISL1, KCNJ12, TNFSF10, TRAF4, LRP1B, RADIL, PPP2R2C, DHRS3, EDN2, LEF1, COPB1, CCDC57, OR5P2, DEF6, TMPRSS12, PGP, DNAJB6, HPR, VPS28, GPRIN2, SIPA1, GPR139, GATA4, ARID3A, SLC6A19, ANK2, HCN4, SPP2, CCN4, GABRD, SPI1, MAPK13, BMPER, CD81, ATP6V1B2, RORA, PDLIM7, RASL11A, MOG, NEURL1, GNAS, PCDH20, FUT2, ECHDC2, FOLH1, ZSCAN18, WDR20, VTCN1, SDS, KLK10, CREBBP, GPR12, UNC45A, MFSD6, SLC9A3, ZNF502, MUC1, CYGB, LRATD1, CLEC1A, B3GALNT1, ZC2HC1A, TDRD5, SLC2A9, RELL1, PHLDB1, SRRM4, MATCAP1, C1QL2, COL18A1, NEURL3, ZNF625, MCU, GLS, RBFOX1, SPRY4, RO60, COMT, TMOD1, SCNN1G, EHD1, RBM47, NCOR2, ITIH5, HID1, SLC12A8, DNAJC17, CUBN, BSPRY, IGLON5, HACD2, NAPSA, CORO2A, CFAP410, ADGRA3, SLC39A12, RHOD, TNFSF11, EPSTI1, MX1, SYT12, SLC6A11, NMNAT3, TMC5, ARHGAP9, DNAH5, PLEC, SERPINF1, ILDR1, ADPRH, MPZL2, NXPH4, NCOA4, RRM2B, ACTN2, BNIPL, MPRIP, C1orf210, EPCAM, RAX2, CHD2, FAM131A, TMC1, CFB, NABP2, TNNI3, FBN3, LY6H, TENT5B, PAPPA, LMBRD1, SLC6A3, ECEL1, SRPRB, TANGO6, SLITRK5, RASSF5, SLC6A20, TRPV5, KDM2B, PKP2, TBC1D10A, WT1, RAB37, PHF1, TMEM259, PPM1F, FGFBP2, KDM3B, EXOG, GNB3, ADRA2A, TBC1D14, KRABD3, ZFHX4, COBL, CIB4, DAB2, PDGFD, SPAG17, MBP, VXN, CDC42BPG, MYRIP, FRMD4A, CSMD2, PNKD, ALAD, TMT1B, PTPN14, PYROXD1, SLC2A13, CYP27C1, ABLIM1, TYRO3, KRT16, PPT2, MMP15, SLC5A2, GNG7, ZKSCAN1, CACNA2D2, ZBTB18, PTPN23, KRT78, TFCP2L1, C1orf116, CSDE1, SLC12A7, ARHGEF3, RBPMS, IMPA1, EXD3, WDR27, FCHO2, WNT7B, ACSF3, IL23A, KCNV1, SGO1, PRSS36, CLNK, FAM184B, ADAM11, RIPOR3, ZNF177, TMEM80, DMBT1, S100A12, SPTB, ZBTB9, GALNT1, LFNG, CARD11, SGPL1, GSTP1, CRACR2A, JOSD1, AP3B2, CASC3, PACSIN3, ACSS3, SRMS, NR2E3, DPYSL3, TNK1, CTNND1, MISP, WIPF3, IQCE, ACOXL, VPS13D, KLF13, BMPR2, MICALL2, CFAP91, SLC25A37, SULT2B1, CDH5, C1R, GFOD1, FRMD4B, DUS1L, GRIN1, UBXN10, PNLIPRP2, GFPT2, ZHX2, SSTR4, SHB, CDH12, CACNA2D3, KCNQ1, ARHGAP27, GALNT3, COL24A1, ZNF813, ADCY8, MAP3K3, PYROXD2, SLC9A8, CLSTN1, MUC20, KCNB1, SALL1, NBR1, DHCR24, SIGLEC8, BRD3, ADAP1, GABRA5, TRPM2, EPHB2, NOXO1, PLPP2, CAPZB, ARHGAP40, AGPAT4, PRAG1, KRT20, WNT3A, IFT122, WFDC1, MACC1, WFIKKN1, SPOCK3, GPR4, EPHB6, HRH2, ADAMTS15, SNX8, H4C6, SLC19A3, BMPR1A, FER1L6, NFAT5, JMJD1C, WSCD1, ERI3, ACP7, SMARCD3, FRMD5, C1S, S100A10, FLRT2, FAAH, ARID1A, GSTA4, SLC6A18, FBXO47, IMMP2L, MSRA, IAH1, STK3, CEP44, PLA2G4F, ANXA3, COL8A2, FUT1, PLA2G7, FAM228A, LAMP3, TMEM108, MATN2, FUT9, GLRX, ENTPD3, PRC1, IL27, SYT13, CA10, MYO1F, KEL, NR1I2, LARP1B, MAP7, REEP1, STIM1, WIPI1, SLC29A4, SLC67A2, CDH13, FRAT1, PSMB8, FBRSL1, ETV6, MYO5B, CANT1, FANCC, P3H3, ME3, CLCN1, RIGI, PODXL, NR2F6, NEDD9, NWD1, LMO7, SQOR, IL15RA, ANPEP, TMEM120B, LARGE2, CYP7B1, DVL1, ZNF853, DSC2, TP53RK, RILP, CDH19, WDR82, SEPTIN1, SLCO4C1, WWC1, PRPF18, INAVA, DAG1, SYT1, FGFRL1, STK25, MCTP1, VIPR2, TENT4B, ACOT7, SHOX2, ASPG, SPTBN2, USP43, LPO, CHRM1, ATP10A, FAM180A, EXT1, OVOL2, PLEKHG3, CNNM2, ZAN, ANKS6, SMPDL3B, MESP1, PIP4K2B, SLC25A34, SYNE2, MMS19, DCHS1, ANKS1B, C6orf132, FAM178B, PPCDC, ZNF540, AUTS2, ZFAND2B, FZD7, KCNQ2, CTU1, DNMT3A, FNDC11, GEN1, RPS6KA1, NRROS, GNPTAB, COX10, MYB, SVIL, TRMT11, CASR, KCNH8, SNRPE, RHOU, LAMB3, ZNF718, RPP21, TSPAN11, SYT8, ZC3H7A, PXN, NOTCH3, SH3BP4, MIB2, ITGB3, UNC5D, CATSPERB, VDR, CNOT12, PRSS27, BCL2L10, AKAP12, RNF39, TPD52L2, DOCK6, PLPP4, ADPRM, PRSS1, SHANK1, HSPG2, ATP5PF, MINK1, BMP8A, TBX18, FGF14, FAM53B, PLCXD3, PLEKHG6, TMEM91, CDH23, EVA1A, HSPA2, GUCY2D, SEPTIN9, KIAA1217, SNTG2, MSLN, POMC, MAG, PPFIBP2, PRR5L, CCR6, RSAD2, JPH2, KCNK1, SBF2, ARAP2, NR2C1, SOBP, ARHGAP31, PLEKHA4, AKAP8, PRICKLE2, TUBB2A, HEPACAM, ITGB1, CHMP2B, RALGPS1, ACVRL1, PHACTR1, ARHGEF16, MYO1D, RHBDL2, ZNF385D, DAPP1, CA4, PHOSPHO1, RGS22, LRMDA, HLA-DOB, OVOL1, PDE11A, PRDM2, ACAP2, CLIC5, SCOC, RNF207, RIPOR1, NAPRT, NEBL, RAB31, RSPO4, RFLNA, TEKT3, DCDC2, ARRDC4, KRT6A, STAT4, NBEAL1, TAF1B, PEX3, TRIML1, SPDEF, FAM110B, LY6G6C, MAP10, TRIM16, HSH2D, SAMD12, SLC27A3, FAM167A, MT1B, TACC2, KLF16, CFDP1, SPMIP8, SDC1, RIPK4, PRDX5, ARHGEF1, ANGPT1, DRD1, EGFR, BRME1, ZNF365, SPDYA, ITGA2B, EFCAB13, OXCT1, ANKRD2, PIEZO1, ALOX5, GPR176, NCK2, TSNARE1, KLK6, PPARGC1B, ABCF1, CEMIP, POM121L2, RBMS3, TMPRSS13, SLC17A6, PODN, ADGRG6, CD37, ZNF101, NPY2R, DAAM2, KRT19, DEPTOR, B3GALT4, UST, CAPN8, DDO, EFNA1, RASGEF1B, ADGRG1, TMEM151A, CIT, LYPD5, XAF1, PRDM6, SACK1B, NXNL1, S100A6, ADAMTS16, ENPP5, OPCML, KCNK15, ZNF709, ZNF609, IL10RB, KRTAP4-5, PSMB11, ASPA, RIMKLA, TMEM79, TACR3, TNFRSF1B, NECTIN1, NMUR1, CCDC85C, SRD5A2, RBL2, ANO1, SIL1, SCYL3, PAH, TMC8, TSBP1, DIRAS3, TIAM1, ABCA4, HVCN1, TMPRSS3, BCL2L14, OR10H5, LAMC2, TRIM61, LINGO3, ALOX15, HLA-A, DACT2, ZSCAN1, KALRN, MARVELD3, CDK19, RP1, EGLN2, CASD1, SCN5A, ZNF662, IRS2, KLHDC7A, VWC2, IL18R1, GRIN2A, CREG1, GSS, TRIM58, DCAF8, NXN, THSD4, CAMP, ZNF628, IER5L, MT1F, ZNF438, NT5C3A, GLT1D1, MRPS28, SLC44A3, LAPTM5, SDC4, NRG1, SLC25A40, PPARD, FBXL16, BATF2, NECTIN2, SPATA6L, PDZRN3, TSPAN1, TRIT1, TTC7A, FADS6, ALDH1L2, TAFA1, CLEC16A, BTN3A1, ZNF782, SLC4A11, GNA13, FGFR1, ZFP3, DNAH8, CALML5, PMEPA1, ATP6V1B1, PRIMA1, SNTB1, MCCC2, MFSD2B, ADGRF1, WNT7A, TRIML2, RUFY1, KCTD1, RYR1, TBC1D24, ADCY2, ITGAE, DLC1, KCNE1, AP1M2, KIF1B, TRIM17, IDUA, ATXN7L1, XKR4, KRT23, PARD6B, TTBK1, TUB, DNAH17, C2orf68, CRB3, DCTN1, VWA1, TMEM131L, ZNF677, MFSD6L, TOM1L1, PIP5K1C, C9orf50, TBL1XR1, CDH7, PLA2G2F, GXYLT1, CACNA2D1, THBS2, CAST, KRT8, RTN1, TGM5, RARA, NDST1, VWA2, GFRA1, BRSK2, LIMK2, SHMT1, HSPA1B, AURKA, EPS8L2, PDE3B, LTBP4, DNM3, PSMA1, FOXI2, LDLRAP1, OXTR, NCEH1, STEAP4, FERD3L, C10orf95, COL23A1, CAMKK2, ADCK2, ZFYVE28, AGRN, EXOC4, ZFYVE16, CTSB, GARIN2, FGL1, PACSIN2, GPATCH8, NFATC1, CEP41, SPIRE2, ITGB8, CDKN2C, TPRA1, SLC44A4, SH3GL1, PLEKHA7, SYBU, PDE4DIP, PDE5A, DERA, TAS1R2, RNF220, CLYBL, EFEMP2, STK24, FOXJ3, RSL1D1, B4GALT1, C12orf56, ZNF652, CCDC175, TRIM10, ITGBL1, DRICH1, MTHFD1L, SPOCK2, NSMF, PENK, SSH3, ANKRD11, SLC2A1, ZNF518B, LEPR, GRID2IP, VPS13C, HPF1, MEF2D, TNS4, G0S2, NAV1, SLFN13, HS1BP3, QPCT, CACNG7, LBH, CATSPERQ, RASAL1, PRRT1, LSMEM2, ODAPH, ZFHX3, LRRN1, NRXN3, NANOS3, DGCR2, TEAD3, ENO2, PAQR7, ST3GAL3, NTN4, LIPH, L3MBTL4, HBM, OSBPL5, MGMT, PATJ, SNX32, ACP3, LRCH1, PKNOX2, FBXO34, PLAGL1, EVPLL, SLC16A3, LGALS14, STPG1, ASB1, FGF12, MCMDC2, FRMPD2, ROR1, SCN4A, SORCS3, ARHGEF10L, CYP2A13, CMTM7, SOX9, IGFBP1, KLK5, SLC16A14, KRTAP1-5, KDELR2, GPD2, SEC24B, SLCO3A1, CAMSAP3, ACER3, DDC, TLN1, SULT1C3, SOX11, TRPV6, FERMT3, NDRG4, SMPD3, MBOAT1, SCARA3, TTC39C, SLC9A4, CPT1A, GABRA1, SLC37A1, DCBLD1, WDFY3, CMKLR1, WNK2, ACSM1, CAPN1, RASEF, LRRN4, CHST4, FAT2, ZNF282, DPP10, GNB4, CCDC63, SFSWAP, CTNND2, WFDC3, CDH1, EEF1E1, ATP8B2, TMEM132C, SSC5D, MADD, SLC44A2, GABRB2, RNF144A, COL22A1, ANKRD53, PTGR1, OBSL1, B4GALT4, PPL, CADM2, GPR39, CD82, SMIM29, ZNF471, FUT3, CMTM4, NOS3, HSPB1, NCKAP5, IL36RN, FAM107B, NRG3, NTSR1, ATP2C2, ST6GAL1, ZNF808, ACTN3, KIFC3, BORCS5, DAAM1, POTEC, HR, ACADL, SACK1H, NCMAP, ZNF250, SOAT2, OPA3, TTC23L, KIAA0319L, ZNF132, MSX1, ZDHHC13, GCM2, SLC6A7, PTGFRN, ADGRB1, NCBP3, ITGA8, SH3GLB2, MMP7, SLC2A12, JDP2, ARL15, ZNF233, RASGRF2, SOWAHB, MUTYH, SIX6, STOX1, C5orf52, FBXO28, CD2AP, BTG3, MIMS2, MAT2B, SLC5A7, TNXB, SLC4A9, ST6GAL2, RPTOR, PDZRN4, RCAN3, POU2F2, BTN1A1, SMARCA4, C4orf36, AGA, IRF6, IL17RC, DBNDD1, ALDH3B2, ZFP37, DNAJC6, NPAS4, CD1D, TBX6, CHST5, NXNL2, PDXK, CLMN, CCNJL, ZNF34, QSOX2, COMMD7, CLN8, ANK1, COL26A1, GSR, SYNGAP1, FGF8, FLOT1, ARHGAP45, STMN1, SFN, DRAM1, CLRN3, NTM, QTGAL, ARHGEF19, TMEM167B
Column: 42003_2019_506_MOESM2_ESM.xlsx-Data_6-Unnamed_2
Caption: From previous gene expression profiling of ovarian cancer cell lines, 306 mesenchymal and 2**1**  Supplementary Data 1-10

Genes (194): TMC6, B4GALT6, EPS8L1, KRT23, ATP8B2, CTSH, CST6, ARL2, VAMP8, MAP7, GSTA4, RNF39, GRHL2, PCOLCE, MBP, PTAFR, TGFA, ELMO3, RSU1, WWC1, ST14, CAPN1, ZC3H12A, EVPL, HOOK2, TES, LY75, KLRG1, ADAP1, TMEM63A, EPN3, PLXNB2, EXPH5, C1orf116, TINAGL1, TUBB, MGST2, MAPK13, CBLC, DIXDC1, PLEKHO1, DDR1, DHRS3, FRK, DUSP4, UNC93B1, CCDC28B, MST1R, PTPN6, CDH3, ALOX5, RHOD, DENND2D, NEK3, KRT19, PKP3, CNKSR1, HEATR6, MYO5C, FKBP5, SYNGR2, SYDE1, BMERB1, ELF3, TBXA2R, SCNN1A, ANXA3, LOC728392, DNAJC8, ABL1, GRB7, FGFR1, VIM, ETV1, FXYD3, MPDU1, BSPRY, KIAA0040, STMN1, PATJ, CENPT, EPS8L2, ANO1, ROBO1, ST3GAL2, PDE4A, CRYBG2, FAM234B, PRSS22, B3GNT3, SPINT2, EML1, AGRN, SRM, SLPI, TMBIM6, LCN2, WASF3, TNFSF10, PPL, EPCAM, LAMC2, ZEB1, ATP5MC2, CPEB1, F11R, DAXX, RAB17, S100A9, CHN1, P3H3, PRPSAP2, RAB25, ESRP1, CDH1, LARS2, SDC4, LLGL2, TMPRSS4, CDS1, KRT18, NEDD9, SACS, ERMP1, EPHA1, DENND1B, PRRG2, ANK2, GPR63, SHANK2, LAD1, EXOSC10, RECK, EXOG, MYO1D, SPINT1, STYK1, SORL1, MLLT10, LAMA3, KRT7, SLC37A1, TSPAN1, PLPP2, TUBA1A, TNFAIP2, SLC39A4, ARHGEF16, ATP2C2, IRF6, SERPINA1, PTMS, EPB41L5, ESRP2, CAP2, PIP4K2C, MYH14, KRT8, DHX30, SOBP, BLTP3B, EHF, LAMA5, PRPF8, SH2D3A, SSH3, RNF2, DSP, ITGB4, ALDH3B1, IL1R2, BIK, MPZL2, KLK10, VTCN1, SNX19, SYK, CLDN7, F3, FERMT2, SRCAP, NME4, SOCS2, DENND5A, ELOVL4, FGFBP1, SCEL, SNAPC2, KLK6, STX2, PRSS8, INAVA, INHBB, TSPAN15
Column: 42003_2019_506_MOESM2_ESM.xlsx-Data_7-Unnamed_2
Caption: From previous gene expression profiling of ovarian cancer cell lines, 306 mesenchymal and 2**1**  Supplementary Data 1-10

Genes (480): ELF5, MEIS1, ZMIZ1, SNAPC4, GATA1, NR1H3, YAP1, ZHX2, HDAC3, MEF2A, HOXC11, KMT2B, CDK6, FOXA1, NME2, TCF25, KDM6B, CLOCK, OTX2, LRWD1, TEAD1, SSRP1, KAT2B, SPIB, POU5F1, NCOA2, TARDBP, SMC4, BHLHE22, MIER1, GFI1B, BRD1, CARM1, NR5A2, TRIM22, TAL1, HOXB7, KLF3, STAT3, PTTG1, KDM1B, HCFC1, NFE2L1, ZC3H8, FLI1, MYB, MITF, ELF1, BAHD1, NIPBL, CEBPZ, NCOR1, HDAC6, MYOD1, USF2, NOTCH1, ATF4, ESR1, NEUROD1, NFKBIA, NKX3-1, TRIM24, SUPT20H, NFYB, ATF2, TGIF2, HSF1, FOSL1, ETV4, OCA2, ZNF589, PIAS1, SOX6, SMARCC1, KAT2A, HEXIM1, SAP30, PKNOX1, ATRX, STAG1, SMAD5, NR2F1, JARID2, ZNF644, GATAD1, JMJD6, PAX6, RUNX1T1, BRD2, RAD21, HINFP, KDM4A, CCNT2, MAX, RFX2, RELB, ELL2, BCL6, HNF4A, RXRA, ZNF165, FOXJ2, YY1, HIF1A, CTCFL, ARID3A, PGR, SP1, SMAD4, BACH1, DUX4, ZNF92, E2F6, FOXM1, BDP1, TLE3, ADNP, POU2F1, CHD2, ZNF83, PBX3, FOXK2, MAFB, NFRKB, TBX21, RFX5, TET3, IRF2, SUZ12, KLF1, MYC, RBP2, FOSL2, NRF1, ID3, DAXX, BRD4, MDM2, HNF4G, FOXK1, HDAC2, NR2F2, OVOL2, GTF2F1, MBD3, KLF13, ARID2, ZNF766, SMAD1, CHD1, MED26, TCF3, ICE1, TEAD4, TRIM28, CRY1, BRF2, HDAC1, EHF, EP300, ZNF384, UBN1, ZNF592, LHX2, CTNNB1, MBD2, AR, HBP1, RFX1, AHR, SIN3B, ONECUT1, VDR, RCOR1, RUNX2, PPARGC1A, SVIL, ZNF274, TBL1XR1, EZH1, EWSR1, RAC3, SATB1, TP73, SNAI2, RUNX3, SND1, CBX4, FANCL, HDAC8, SMC1A, CDK8, GTF2B, SOX10, HES1, ARNT, CREB3, CUX1, PHF8, CEBPG, MED1, SRF, NFKB1, DIDO1, USP7, CTBP1, ETV6, BATF, CEBPA, ZEB2, CIITA, SIRT6, PALB2, NCOA1, SGF29, ELK1, KLF6, ICE2, SIX2, ZNF335, TAF3, CREBBP, MBD1, TFDP1, NFIC, IKZF1, SMAD2, MEF2C, HOXB13, ASCL1, NR1H2, GRHL2, ZBTB11, MYNN, MAFF, NR2C2, SMARCC2, EGR1, XBP1, LMO2, RBBP5, MNT, CSNK2A1, ZFX, ZKSCAN1, PAX5, NCOR2, TBXT, KDM1A, ATF7, CEBPB, ELK4, EED, TERF2, BCOR, TCF4, TFAP2A, TSC22D4, ILK, SMARCB1, PAX8, ELL, FOXA2, SPI1, CHD7, NFYA, RB1, PRDM1, JUN, DPPA3, SP4, TCF12, ETS1, TAF7, NFKB2, DEAF1, DEK, PDX1, SFMBT1, TFAP2C, ZBED1, PRDM14, SOX2, HMGN3, BRD3, ZC3H11A, KDM4B, CBX3, L3MBTL2, NSD2, POU2F2, HNF1B, ZNF143, E2F1, KLF4, SREBF1, SOX9, BMI1, EPAS1, PBX2, PRKDC, GATA4, STAT5B, CDK2, NFE2L2, TBP, ASH2L, CREB3L1, TERF1, MLLT3, MTA3, ZMYND11, ZFP36, CXXC4, NFE2, NELFA, MEIS2, ZNF175, KDM4C, DPF2, CEBPD, SMC3, SMAD3, CBFA2T2, NR3C1, SIN3A, ARRB1, STAT2, AFF4, KLF5, ELF3, E2F5, GATA3, RARA, ZNF217, ARID1A, CAVIN1, TAF1, HMBOX1, FOXO1, UBTF, MTA2, ZNF197, BCL11A, BCLAF1, LDB1, TBL1X, ZNF750, JMJD1C, ERG, PPARG, GATA2, TCF7, MAFK, MAML3, ZNF740, HDGF, ASXL1, RBPJ, BCL3, MAZ, ZNF24, TOP1, SOX11, JUNB, FOXP2, FOS, MLLT1, CBX1, SMARCA4, MAFG, BACH2, SNAPC1, GABPA, RNF2, ZNF318, CBFB, HOXA9, ZBTB7A, GSPT2, CTBP2, MXI1, REST, ZZZ3, SP2, ZBTB16, CHD8, MYCN, CDK7, THAP1, TAF2, EZH2, TRRAP, IRF9, ZHX1, BMAL1, CREB1, ZEB1, ATF3, KDM5B, SIRT3, SIX5, KLF9, RUNX1, THAP11, RAD51, PCGF2, MYBL2, GTF3C2, GLYR1, ZNF584, E2F4, PROX1, CBX2, LEF1, IRF3, BRCA1, JUND, KDM5A, BRF1, IRF4, CREM, BMPR1A, TFAP4, SOX13, MTA1, KMT2A, PML, ESRRA, SETDB1, PYGO2, ZNF263, TEAD2, MAF, DDX5, EOMES, ZNF639, ZNF207, POU4F2, E2F7, EGLN2, CDK9, ZBTB33, WRNIP1, NANOG, CTCF, CHD4, EBF1, ESR2, NR4A1, TP63, MBD4, NCOA3, STAT1, ETV1, RELA, NR2F6, CDX2, NFATC1, TWIST1, STAT5A, DDX20, GATA6, TP53, ARID1B, MEF2B, NONO, NRIP1, DNMT3B, LYL1, HHEX, RYBP, FOXP1, NBN, BHLHE40, ATF1, USF1, TCF7L2, SREBF2, IRF1
Column: 42003_2019_506_MOESM2_ESM.xlsx-Data_9-Unnamed_1
Caption: From previous gene expression profiling of ovarian cancer cell lines, 306 mesenchymal and 2**1**  Supplementary Data 1-10

Genes (149): TACSTD2, SLC1A5, LMNB1, TIAL1, PHB2, RPL11, HNRNPM, ELAVL1, HNRNPUL2, FBL, TIMMDC1, FAR1, SFXN3, HNRNPA3, HSPA1A, SYNCRIP, MKI67, LMNA, U2SURP, TAF15, ESYT2, SLC25A5, ZNF326, KHDRBS1, HSPA9, RPS19, SLC25A13, HNRNPA0, DDX5, SLC25A3, PLEC, SDHA, RTCB, ATP5F1B, RPS15A, TFG, SPTAN1, SRSF9, ILF3, NKRF, AKAP8, RPL13, HSPA8, ATP2A2, HNRNPH3, RPL10A, RPS23, HNRNPR, HNRNPC, HSPA5, DDX21, SMARCB1, RPS18, YLPM1, TOP1, GIPC1, GNL3, ILF2, DHX15, NOP56, NUMA1, HNRNPH1, ACTL6A, RPS7, ATP5F1A, HNRNPDL, RPN1, SFPQ, RPS3, DDX17, HNRNPD, PRKDC, DDX1, RBM12B, CEBPZ, SEC61A1, HNRNPA2B1, ATP1A1, HNRNPL, SLC16A3, HNRNPK, H1-5, UGT1A6, SMARCE1, NOM1, HNRNPAB, ATP5F1C, DHCR7, RAB43, DDOST, HNRNPH2, NPM1, ASPH, RPS14, LGALS3BP, TECR, DNAJC10, SMARCA4, RPS6, RPS3A, SMARCC1, RBM14, KHDRBS3, H4C1, ATP5PO, SMARCD2, TMED10, HNRNPUL1, NONO, ATP5PB, BAZ1B, KRT18, RALY, DPM1, UQCRC2, NOC3L, RPS11, SLC25A6, DHX9, TIA1, RTRAF, ADAR, SLC16A1, ATP5ME, DCD, GTPBP4, PDCD6, HNRNPF, ATAD3C, MYBBP1A, ARID1A, XRN2, HSD17B12, SF1, RPS13, SH3BP4, HNRNPU, GRHL2, PPP1CA, DPF2, TMPO, SMARCC2, DHCR24, MATR3, CCDC80, SSR4, TSLIG3A, SLC25A1, FUS
Column: 42003_2019_506_MOESM2_ESM.xlsx-Data_10-Unnamed_1
Caption: From previous gene expression profiling of ovarian cancer cell lines, 306 mesenchymal and 2**1**  Supplementary Data 1-10

Paper: PMC6656769 (part 2 of 2)
